Source: Rummagene, which extracts columns of genes from supplementary tables. Genes are given as human symbols even where the study used another organism, and not in the table's order.

Genes (5): DKK2 DKK1 DKKL1 DKK3 DKK4
Column: animals-14-00931.nxml-Table_2-Name

Paper: PMC10967326
